Paper: PMC5111277
Gene lists read by software from the paper's tables and supplementary files (Rummagene). Names were converted to human gene symbols, whatever the organism studied; row order is not kept.

Column: 12918_2016_349_MOESM1_ESM.tsv--Gene
Genes (578): TROAP, GADD45A, CDKN2D, TFF1, HES1, SKP2, EEIG1, KANK2, SACK1D, CNOT9, GPER1, STK32B, CMYA5, LTF, TMPRSS3, MPG, HSPA1L, LMO4, BLVRB, ETFB, CCNB1, IDH2, SRC, NXT1, AGO2, RAB31, HBEGF, POLD4, CDC14A, MDK, UGCG, CKS1B, MUC1, FLNB, UNC13B, POLD3, SH3BP5, ATM, AKAP1, C3, PLCB3, CLIC3, SMAD3, PRC1, DDRGK1, RET, TSKU, CYB5D1, RABEP1, CDCA3, SEC14L2, PTGER3, ATP6V1C2, SRPK1, AGR3, HSPA6, NRAS, HRAS, GTSE1, EMP2, BHLHE40, GAL, HOMER2, NPY1R, CCNB2, DLGAP5, GRIP1, KCTD3, TIAM1, ASS1, PIP, LAMC2, MDM2, PRKCD, CDC25B, CDKN1A, OGN, PDCD4, CDCA7, CDCA5, ID2, LRP8, TOB1, PLK1, UBE2C, MELK, FOXM1, RPP40, MCM2, DNALI1, FKBP4, CDC14B, CXCL14, PLAAT1, DACH1, KRT6A, KAT2B, MED24, EGLN2, TBC1D9, BAG1, PHYHD1, TUBB2B, CKAP2L, BYSL, RBL1, ZFP36, BIRC5, KIF2C, SLC40A1, BBS1, S100A8, SERPINA3, SEMA3B, KLK11, ANLN, ACADSB, ORC6, EGR3, KIF20A, RARA, GNAS, SLC2A1, SFN, ECI2, NOP2, SLC1A1, PLAAT3, RNASEH2A, MCM6, XRCC3, ABLIM1, POLD1, INHBB, MYB, MREG, CEP55, EGFR, PLAT, MINDY1, PRLR, NCOA3, CENPN, SLC16A1, RBM38, CCNE2, DAPK1, MYOF, USB1, RPS6KA2, TGFB3, IRAK1, PLCB4, AQP9, ITPK1, RERG, RB1, SLC24A3, GATA3, RAB27B, GSTM1, KLF10, TIPARP, ISG20, FDFT1, TFF3, CDCA8, EBAG9, THSD4, PLXNB1, SHC2, MSMB, DNAJC1, NHERF1, SYNGR1, AQP3, PLCH1, RASGRP1, GNAO1, HPN, RAD51AP1, IGSF1, OPN3, LARGE1, COL18A1, CD44, SPDEF, GADD45B, LCOR, ELOVL5, ELOVL2, IGF1R, AXIN2, CTSD, CDC45, GNAQ, CSTB, SERPINA5, ELF3, HJURP, LYPD6, LMNB2, CTSV, NME5, NUP93, UGDH, RHOD, KIF5C, SULT2B1, AKT3, RAPGEFL1, AREG, ATOSA, HDAC4, JAK2, CDC20, TP53, PAPSS2, ORC1, HSD17B4, CYP26B1, TAT, CCDC170, DYNLT3, KLK10, CIRBP, CHEK1, GINS2, GNAI1, RARRES1, JUN, TFDP1, MAPT, LRBA, TGIF2, SHC3, DNAAF4, FOS, ADCY9, PKMYT1, BATF, TGFB1, OVOL2, GLA, AURKB, GREB1, LIG1, KRT15, MLPH, SLC1A4, MAST4, FGFR3, CPE, COX6C, HR, CMC2, CDC25A, ADCY7, DLG5, PNP, SCUBE2, E2F5, PPIF, INAVA, QDPR, KLF4, AUNIP, AURKA, SLC22A5, SGK1, CKB, SH3BGRL, TTC39A, APBB1, FOXA1, ALDH3A2, SYTL4, KCNMA1, DLC1, CENPE, SLC16A10, PERP, ERBB4, MAPK13, IMPA2, LRIG1, TPSAB1, ARL3, CHPT1, MST1, FABP5, TUBA4A, P2RY2, SCARB1, CYP7B1, LSR, NAT1, ESRP2, TSPAN13, BCL2, GLYATL2, YWHAZ, MCM5, LAPTM4B, APOBEC3B, IL17RB, BLM, NBL1, PLAC1, E2F2, DHRS2, DHCR7, BTG2, CDK1, PKP3, AR, MAD2L1, CDK6, FASN, SLC37A1, GTPBP4, CDC25C, RBBP8, IGFBP4, CDKN1C, WWC1, RFC5, CDC7, CDC6, KCNK5, ASB13, EXO1, ELF1, CDC26, ZNF366, ALDH3B1, REEP1, NADSYN1, PRKACB, FOXC1, SLC19A2, PLCB1, SLC26A2, PIMREG, GALE, BRCA1, STIL, SLC29A1, SLC39A6, TPX2, PDLIM3, PTGES, TPBG, DEPDC1, KRT8, WFS1, GSTM3, SVIL, PPARGC1B, C1orf21, TTK, ADD3, HSPB8, MED1, KDM4B, PAK1, GASK1B, SCNN1A, NCOA7, CBFA2T3, SRD5A1, TFDP2, CDKN2C, MTHFD1L, MPPED2, CYP4F11, TRIM29, KCNK15, TFAP2C, CELSR2, DHRS3, FARP1, LAD1, PADI2, PMAIP1, CST3, NRIP1, NAV2, AGR2, CACNA2D2, NFIA, CD82, TFPI2, ENDOD1, CCNA2, CREB5, ST14, BUB1, ADCY1, RETREG1, HMGCS2, CDKN2B, ADCY2, GLI3, KCNG1, GAPDH, XBP1, CHEK2, CALB2, YEATS2, AFF3, GAB2, GABBR1, ANXA9, RFC4, DUSP2, TPD52L1, OLFM1, DCXR, ADCY4, ATP2B4, INPP5F, CPEB2, NAB2, MICB, CCNE1, CAV1, MX2, RPA3, GFRA1, ESR1, OLFML3, FHL2, NOSTRIN, SYT12, CLDN7, HSD17B8, AMFR, TJP3, GPD1L, CCND2, KRT18, CLIC6, SLC27A2, CCNA1, GPSM2, MEST, SOD2, TRIM59, CENPW, BTG3, FPR3, SLC2A8, RAB17, SLC7A2, MCM10, GJB3, MMP2, ESPL1, ACOX2, ITPR2, TOP2A, PCNA, CARD10, MCM7, CISH, CALML5, SNX10, TRIP13, CA2, E2F1, PRKAR2B, AFF1, RFC3, UNC119, ABAT, SNX24, AHNAK, PRSS23, PNPLA7, RAD21, DBF4, CHST8, NCAPG, CDKN1B, S100A9, KIF14, ADIRF, NDC80, CKS2, DNAJC12, CDKN2A, PTPRT, TMEM26, CENPA, FKBP5, ST6GALNAC2, B4GALT1, MYC, GGH, SIAH2, AZGP1, CCNB3, DEPTOR, LLGL2, CREB3L2, RIPK2, TEAD4, CCND1, ITPR1, IGFBP2, KIF23, PRKDC, BCL11B, CDH1, CELSR1, PEX11A, RHOBTB3, CD163, SERPINA1, MED13L, CCN5, CYBRD1, CCNG2, SORD, PODXL, CANT1, LFNG, RNASE4, CA12, MCM4, MOCS2, FCMR, SOX11, NUSAP1, PGR, BUB1B, SLC7A5, SYBU, STAT5A, ADCY5, ZNF185, STC2, TST, HDAC2, ABHD2, TGFB2, ESR2, NCOA2, E2F3, TGM2, PTTG1, PLK4, IL6ST, CALCOCO1, KIF13B, CEBPB, GFUS, NOVA1, ANAPC11, NCOR1, PFKP, MAD2L2, CXCL12, FRK, PDZK1, KAZN, MYBL1, WEE1, ABCA3, HPRT1, ALDH3B2, HSPA4L, GADD45G, TMEM164, KRT19, GJA1, DNAI7

Column: 12918_2016_349_MOESM2_ESM.tsv--Gene1
Genes (293): TNFRSF10A, TNNI1, TNFRSF10D, CASP10, ARID3A, NUDT15, CASP1, APC, SH2D1A, BCL2A1, PYCARD, DGKA, ACVR1B, RETSAT, PMAIP1, TRIAP1, CAV1, HIC1, CYFIP2, RRAD, PML, NLRC4, RPL36, PPM1D, IFI30, DDX5, TIGAR, CDKN1A, RAB40C, RRP8, TRRAP, CREBBP, CEBPA, APP, ITGB4, NOTCH1, PCBP4, NINJ1, TFDP1, TXNIP, JMY, CCNB1, KAT2A, NDRG1, SERPINE1, TSPYL2, MCL1, GLS2, PCNA, TM7SF3, S100A4, EP300, SERPINB5, S100A10, EGFR, TPD52L1, PLXNB2, TPRKB, XPC, AIFM2, DDB2, SMARCA4, MKNK2, STOM, HINT1, TSC22D1, CDH13, BLCAP, INHBB, EPS8L2, POLH, KLF4, TNFSF9, EPHX1, AEN, TP73, BAK1, F2R, BNIP3L, TYRP1, VDR, RAP2B, SEC61A1, RPS12, RPL18, FOXO3, SOCS1, POU4F1, CASP6, MXD1, ERCC5, NUPR1, BCL2L2, TADA2B, NFYC, FUCA1, PRMT1, GPX1, PTPN14, FDXR, ATF3, BBC3, ZNF385A, NFYB, E2F1, BDKRB2, PPP1R15A, KIF13B, PDGFA, UPP1, TNFRSF10B, BTG2, BID, H2AJ, SFN, FAS, FAM162A, HBEGF, BCL2, TP53INP1, EDN2, KRT17, SP1, SCN3B, S100A2, GADD45A, PERP, CARM1, TAP1, CCNG1, HSPA4L, MMP2, RAD51C, TP53BP2, IRAK1, PMS2, IRAG2, CGRRF1, CCNK, PLK2, ABHD4, APAF1, TP53I3, SLC7A11, ANKRA2, COP1, PRKAB1, DGCR8, CEBPZ, ZMAT3, JUN, RPS27L, GDF15, CD81, RCHY1, MDM2, HDAC2, SLC3A2, TP63, EI24, NHLH2, DUSP1, SAT1, HMOX1, HEXIM1, SDC1, ADA, RHBDF2, CDKN2AIP, DCXR, CSE1L, BCL6, NFYA, IRF5, CD82, TAF9, ALOX15B, IER3, CDKN2A, FOXA1, ST14, DUSP5, SLC19A2, TGFA, PPP1R13B, SERTAD3, MET, CTSF, HTT, ABCC5, TP53AIP1, PROCR, BAX, VCAN, BCL2L14, TRAFD1, IGFBP3, MAPKAPK3, HRAS, ABAT, FOS, CDK5R1, LIF, WWP1, CDKN2B, THBS1, ISCU, BAIAP2, RALGDS, PTPRE, H1-2, TCN2, JAG2, LDHB, IER5, POM121, TAX1BP3, ZFP36L1, H2AC25, IP6K2, IL1A, TRIB3, CCND2, PITPNC1, E2F2, RNF144B, PHLDA3, RRM2B, POU4F2, TRAF4, SPHK1, RGCC, OSGIN1, PTEN, CTSD, TGFB1, RACK1, KLK8, RNF19B, SNAI2, STEAP3, AFP, EPHA2, DNTTIP2, TNFRSF10C, TSC2, DEF6, MLH1, MSH2, DRAM1, RB1, BCL2L1, RGS16, AK1, SESN1, FASLG, FGF13, VWA5A, VAMP8, GPX2, TCHH, HGF, CCND3, RAD9A, BTG1, PPM1J, ZNF365, RXRA, PRDM1, NOL8, PMM1, ELP1, ZBTB16, MAP4K4, FBXW7, HDAC3, PLK3, CLCA2, DDIT4, CSRNP2, E2F3, MXD4, COL18A1, CX3CL1, SLC35D1, DDIT3, PRMT2, TOB1, SPP1, DKK1, TM4SF1, GM2A, BMP2

Column: 12918_2016_349_MOESM4_ESM.tsv--Gene
Genes (294): DDIT3, SLC7A11, IP6K2, DUSP5, DDB2, FAM162A, FDXR, PDGFA, ARID3A, KRT17, DGCR8, RACK1, HINT1, PTEN, DDIT4, TP53, CLCA2, PMM1, GPX1, BCL2L1, ACVR1B, MCL1, MXD4, PMAIP1, RHBDF2, BAK1, CD81, PCNA, ZBTB16, THBS1, NUPR1, OSGIN1, KAT2A, EP300, CCNK, ITGB4, GPX2, POU4F2, PHLDA3, HSPA4L, MKNK2, CX3CL1, E2F2, TNFRSF10C, TP63, RXRA, RCHY1, TCN2, GLS2, RAD9A, S100A2, IRAK1, RPS27L, FOS, GADD45A, ZMAT3, SOCS1, ALOX15B, CTSF, NOL8, WWP1, RPL36, INHBB, ELP1, PROCR, RNF19B, PRKAB1, IL1A, PTPRE, PTPN14, TP53AIP1, CCND3, EDN2, SLC3A2, RPL18, H1-2, MLH1, APC, BLCAP, CCNB1, HRAS, RRP8, PITPNC1, PYCARD, RAP2B, S100A4, CTSD, HTT, PML, BAIAP2, LIF, ATF3, BAX, PPM1D, TAX1BP3, RRAD, AK1, POLH, IER3, HMOX1, BBC3, SESN1, PERP, CDH13, FUCA1, NLRC4, BTG1, CDKN2A, PMS2, SDC1, DDX5, TSPYL2, PLXNB2, IGFBP3, VCAN, TAF9, TXNIP, MAP4K4, CCNG1, SERPINE1, IFI30, PPP1R13B, MSH2, NUDT15, SAT1, GDF15, CDKN1A, SFN, TNFRSF10A, TPD52L1, TRIB3, SERPINB5, IRAG2, TM4SF1, CDKN2B, ADA, SH2D1A, ERCC5, TSC2, SMARCA4, POM121, DRAM1, ANKRA2, TAP1, BTG2, VAMP8, NOTCH1, RAD51C, JAG2, COL18A1, PPM1J, NFYA, H2AC25, PRMT1, TRRAP, DNTTIP2, TIGAR, KIF13B, VDR, CAV1, MAPKAPK3, ABAT, IRF5, CSRNP2, NFYB, CEBPA, RAB40C, ZNF385A, CASP1, RB1, TPRKB, DEF6, TP53BP2, CD82, POU4F1, E2F3, NHLH2, CARM1, MDM2, BNIP3L, S100A10, SPHK1, TYRP1, EPHA2, SLC35D1, PLK2, HDAC2, TNFRSF10B, FBXW7, XPC, F2R, AIFM2, TSC22D1, BCL2A1, VWA5A, HEXIM1, BCL2L14, FGF13, CASP10, TNFSF9, PRMT2, ST14, SP1, SEC61A1, MXD1, TGFA, EPS8L2, EGFR, HIC1, COP1, CEBPZ, CGRRF1, SCN3B, ISCU, SLC19A2, FAS, HGF, CSE1L, IER5, RALGDS, BCL2, LDHB, TFDP1, TP53I3, STOM, JMY, TM7SF3, TRAF4, FOXA1, UPP1, JUN, HBEGF, TNFRSF10D, FOXO3, DUSP1, MET, CREBBP, STEAP3, RGCC, SPP1, ABCC5, H2AJ, BCL2L2, E2F1, PRDM1, DGKA, CDK5R1, CASP6, TRAFD1, BDKRB2, TNNI1, TOB1, MMP2, TADA2B, AFP, RPS12, RNF144B, SERTAD3, TRIAP1, DCXR, TCHH, EI24, RGS16, ZNF365, AEN, ZFP36L1, KLF4, CCND2, PLK3, HDAC3, NDRG1, BCL6, BMP2, RETSAT, GM2A, NFYC, EPHX1, PCBP4, PPP1R15A, KLK8, SNAI2, CYFIP2, DKK1, NINJ1, TP53INP1, APAF1, FASLG, TGFB1, TP73, CDKN2AIP, RRM2B, ABHD4, APP, BID

Column: 12918_2016_349_MOESM5_ESM.tsv--Gene1
Genes (65): AKT3, WWP1, MAPK1, MVP, EPHB1, ANAPC7, PDPK1, CBL, PARK7, WWP2, SOS1, OTUD3, PTK2B, CDC27, PIK3R1, FOXO3, ANAPC4, BMI1, FASLG, XIAP, BCAR1, CDH1, PTPA, NEDD4, IRS4, AKT1, CASP8, TP53, ANAPC5, PDK1, CAV1, FBXW7, PTK2, GRB2, CTNNB1, STUB1, AR, CCNE2, NDFIP1, SHARPIN, TNKS2, NCOA3, CDKN1B, PDK2, PIK3CD, AKT2, IPCEF1, UBE2L3, KAT2B, PXN, SHC1, RBL2, ITGB1, MAPK3, TNKS, UBE2I, RNF146, USP7, FRK, PIK3CA, ILK, NHERF1, USP13, MAGI3, BPNT1

Column: 12918_2016_Article_349.nxml--Gene
Caption: the data set as the PTEN signature that have previously been associated with PTEN [39–**4**]  Differential correlations of genes with PTEN between non PTEN-mutated and PTEN-mutated samplesFASLGIPCEF1PIK3CDFBXW7STUB1WWP2MAPK3AKT1BCAR1NCOA3PARK7CBLMVPSOS1ANAPC5PIK3R1RBL2CDC27SLC9A3R1
Genes (19): WWP2, IPCEF1, MAPK3, FASLG, FBXW7, CDC27, STUB1, NCOA3, PIK3R1, MVP, BCAR1, AKT1, CBL, PARK7, ANAPC5, RBL2, PIK3CD, NHERF1, SOS1
